Paper: PMC5578959
Gene lists read by software from the paper's tables and supplementary files (Rummagene). Names were converted to human gene symbols, whatever the organism studied; row order is not kept.

Column: 41598_2017_10501_MOESM3_ESM.xlsx-Phospho-petide_hits-Gene_Names
Caption: phosphorylation sites were significantly affected by the compound treatment (Fig. 3A and Supplementary File **2**)  Supplementary File 2
Genes (90): ADD1, AKAP11, AKAP19, ANKRD17, ARHGAP45, ARHGEF12, ASAP2, ATAD2B, ATG9A, ATXN2, ATXN2L, BANK1, BIN2, CASS4, CAVIN2, CEP170, CIC, CPSF7, DBN1, DISC1, DOCK4, DUSP28, EIF4ENIF1, ELF4, FADD, FES, FUNDC2, GAS2L1, GLCCI1, GTF2F1, GTF2I, HAUS6, HEXIM2, HPS5, ITSN2, JCAD, JMJD1C, KDM2A, LCP2, LMNB1, LPIN2, LRRFIP2, LY6G6D, MAP3K11, MDC1, METTL3, MIA2, NADK, NFATC2, NFATC2IP, NUCKS1, NUMB, PARP4, PATL1, PCIF1, PCNP, PDS5A, PHF8, PJA1, PRRC2C, PSMA5, RAB10, RAB12, RAP1GAP2, RBM33, RCSD1, REPS1, RIF1, RNF169, RPRD2, SCRIB, SEPTIN9, STON2, SYNJ1, TCF20, TJP2, TMEM201, TMPO, TP53RK, TRIO, TSC22D4, U2SURP, WNK1, XRN1, XRN2, YJU2B, YTHDC2, ZBTB17, ZC3HAV1, ZFPM1

Column: 41598_2017_10501_MOESM2_ESM.xls-ActivX_kinase_Lu_AF58786-Unnamed_0
Caption: LRRK2 protein expression in human blood cells is increased upon treatment with PMA and INF-γ5**1**  Supplementary File 1
Genes (101): AKT1, ARAF, BRAF, BTK, CDK11A, CDK14, CDK17, CDK2, CDK5, CDK7, CHEK2, CSK, CSNK1G2, DGKA, EIF2AK2, EIF2AK4, ERN1, FER, FES, FGR, GCK, GRK2, GRK6, GSK3A, GSK3B, HCK, ILK, IRAK1, IRAK3, IRAK4, KSR1, LATS1, LATS2, LCK, LRRK2, LYN, MAP2K3, MAP2K4, MAP2K5, MAP2K6, MAP2K7, MAP3K1, MAP3K11, MAP3K2, MAP3K20, MAP3K4, MAP3K5, MAP3K6, MAP4K1, MAP4K5, MAPKAPK3, MARK2, MARK3, MAST3, MLKL, MST1, MTOR, MYLK, NEK1, NEK4, NEK7, NEK8, NEK9, OSR1, PAN3, PI4KB, PIK3C3, PIK3CB, PIK3CD, PIK3CG, PIKFYVE, PIP4K2A, PIP4K2C, PKD2, PKN1, PLK1, PRKAA1, PRKDC, PTK2B, RIPK3, SGK3, SIK3, SLK, SMG1, SNRK, STK10, STK11, STK24, STK3, STK32C, STK38L, SYK, TAOK2, TBK1, TLK1, TLK2, TNK2, TP53RK, ULK1, ULK3, ZAP70

Column: 41598_2017_10501_MOESM2_ESM.xls-ActivX_kinase_PFE-360-Unnamed_0
Caption: LRRK2 protein expression in human blood cells is increased upon treatment with PMA and INF-γ5**1**  Supplementary File 1
Genes (129): AKT1, ARAF, ATR, BLK, BRAF, BTK, CASK, CDK11A, CDK14, CDK17, CDK2, CDK5, CDK7, CDK9, CHEK2, CLK3, CSK, CSNK1A1, CSNK1G2, DGKA, EIF2AK2, EIF2AK3, EIF2AK4, ERN1, FER, FES, FGR, FYN, GAK, GCK, GRK2, GRK5, GRK6, GSK3A, GSK3B, HCK, ILK, IRAK1, IRAK3, IRAK4, ITK, ITPK1, KSR1, LATS1, LATS2, LCK, LRRK2, LYN, MAP2K1, MAP2K2, MAP2K3, MAP2K4, MAP2K5, MAP2K6, MAP2K7, MAP3K1, MAP3K11, MAP3K2, MAP3K20, MAP3K3, MAP3K4, MAP3K5, MAP3K6, MAP4K1, MAP4K5, MAPKAPK3, MARK2, MARK3, MARK4, MAST3, MAST4, MLKL, MST1, MTOR, MYLK, NEK1, NEK3, NEK4, NEK7, NEK8, NEK9, OSR1, PAN3, PI4KB, PIK3C3, PIK3CB, PIK3CD, PIK3CG, PIKFYVE, PIP4K2A, PIP4K2B, PIP4K2C, PKD2, PKN1, PKN2, PLK1, PRKAA1, PRKDC, PTK2, PTK2B, RIPK3, RPS6KB2, RPS6KC1, SGK3, SIK3, SLK, SMG1, SNRK, SRC, SRPK1, STK10, STK11, STK24, STK26, STK3, STK32C, STK38L, SYK, TAOK2, TBK1, TEC, TLK1, TLK2, TNK2, TP53RK, ULK1, ULK3, VRK2, ZAP70

Column: 41598_2017_10501_MOESM2_ESM.xls-ActivX_kinase_Cmpd_A-Unnamed_0
Caption: LRRK2 protein expression in human blood cells is increased upon treatment with PMA and INF-γ5**1**  Supplementary File 1
Genes (121): AKT1, ARAF, ATR, BRAF, BTK, CASK, CDK11A, CDK14, CDK17, CDK2, CDK5, CDK7, CDK9, CHEK2, CSK, CSNK1A1, CSNK1G2, DGKA, EIF2AK2, EIF2AK3, EIF2AK4, ERN1, FER, FES, FGR, FYN, GAK, GCK, GRK2, GRK6, GSK3A, GSK3B, HCK, ILK, IRAK1, IRAK3, IRAK4, ITK, KSR1, LATS1, LATS2, LCK, LRRK2, LYN, MAP2K1, MAP2K2, MAP2K3, MAP2K4, MAP2K5, MAP2K6, MAP2K7, MAP3K1, MAP3K11, MAP3K2, MAP3K20, MAP3K3, MAP3K4, MAP3K5, MAP3K6, MAP4K1, MAP4K5, MAPKAPK3, MARK2, MARK3, MARK4, MAST3, MAST4, MLKL, MST1, MTOR, MYLK, NEK1, NEK3, NEK4, NEK7, NEK8, NEK9, OSR1, PAN3, PI4KB, PIK3C3, PIK3CB, PIK3CD, PIK3CG, PIKFYVE, PIP4K2A, PIP4K2B, PIP4K2C, PKD2, PKN1, PLK1, PRKAA1, PRKDC, PTK2B, RIPK3, RPS6KB2, RPS6KC1, SGK3, SIK3, SLK, SMG1, SNRK, SRC, SRPK1, STK10, STK11, STK24, STK26, STK3, STK32C, STK38L, SYK, TAOK2, TBK1, TLK1, TLK2, TNK2, TP53RK, ULK1, ULK3, ZAP70
